Paper: PMC9899209
Source: Rummagene, which extracts columns of genes from supplementary tables. Genes are given as human symbols even where the study used another organism, and not in the table's order.

Column: 41598_2023_Article_28838.nxml--Gene
Caption: not DM (Fig. 1, Supplementary Fig. 1). IMNM muscle biopsies had lower expression of C1–C**2**  Expression of complement genes in each group compared to the other types of inflammatory myopathylog2FCC1QAC1QBC1QCC1RC1SC2C3C4AC4BC5C6C7C8G
Genes (13): C1R C1QC C7 C4B C3 C6 C1S C4A C1QA C5 C2 C8G C1QB
